Gene lists read by software from the paper's tables and supplementary files (Rummagene). Names were converted to human gene symbols, whatever the organism studied; row order is not kept.

Genes (1913): MIP ZNF133 F10 MPP1 MAPK9 RCC2 CD59 ECI1 FGF12 SUMO3 DBP BAP1 UPF1 CR1 HES1 BRD7 ING4 EGFR MSH6 MCHR2 ABL1 GDF3 PBX1 GFRA3 TNFRSF10A CANT1 MOG CHEK2 SOCS5 HSF1 MBD2 BCL2 HAS2 TRPM8 CISH POMC C2 CHRNA3 FLNA SFN CDC27 CALCA CDC45 CXCR3 JUN GSTM1 PMS1 GATA3 CCND1 DBT SOX9 GABARAP IDE SRPK1 CHD5 BNIP3 KLF6 LOXL2 EIF3H CFTR PDE4C KDM5B AAMP PLN S100P CD58 HSD17B2 PDGFA HOXB7 CEP72 MMP14 CRLF1 RGS1 CD5 GP2 SET PAEP ADAM15 GPC3 PF4 FGFR4 PELP1 STK11 ERG MYCN CDH13 ABCB5 ABCF2 TOPBP1 TG EGFL7 SF1 GGN DLC1 PLD2 SSX1 SLC11A2 CHST10 MPP2 PTPRO ADAM29 HSPB1 CD83 BRSK2 TBP BHMT GNA11 FGF7 ABCB8 PKD1 DAD1 CD7 GET3 SST TTF1 TP53 DUSP2 NEU1 IPMK MGP TSC22D1 CCND2 EPO IDH2 RASSF2 ETV4 DSC2 S100A8 RBL2 PIN1 UCK1 NAV3 ABCB1 GSDMB ABO CEP43 CXCL8 RBP2 SMAD4 SLC33A1 RPL4 RPLP0 CDKN2D AKR1B10 RFC1 HEXIM1 RGS5 COL1A2 KPNA2 ACP1 CCR5 PDK1 FGF3 GABRP SPG7 CFH DAAM1 EGR1 ABCG2 MCM5 HYAL2 TRPM7 NOTCH3 ANGPTL4 PLXNB3 MAZ NEDD4 ANG THRB IFI44 CD63 IKBKB PKD2 HLA-DQA1 FOXG1 CDH1 FOXP3 NID1 EML4 CCR1 IRF4 ARF6 ADAM9 PML PLAUR PTS OTOR RPS14 DHCR7 FXN PIK3CA PLTP TFG CLDN1 CDCP1 NRG1 ATF3 BECN1 SULT1A1 KLF14 MAVS S100A7 NGFR MICB ITGA2 MN1 CDH12 PTPRZ1 BRCA2 BRAF SCD PTH ECT2 VAMP8 SDHA TGFB1 SYTL5 CDH15 CD9 ETV6 MCM6 ACTB IFIT1 POU3F2 HMGA1 TFAP2A CAT SCGB3A2 PRAME HAL LAMC1 CASP8 CADM1 MT4 CYP19A1 EED SCN8A PRDX1 GATA4 VDAC3 ESR1 SHH LAMTOR5 PIP SEMA3E TANK FMNL2 LSAMP FUT2 CD44 ACTA2 TBX2 PTEN S100A9 AKT1 VPS33B CYC1 MLN CXCR5 LZTS2 IL9 MET OMG MMP13 KLF17 CBL ERCC4 ULBP2 NKX2-3 TYR ID2 DMD NDP ACO1 KIN MPL SLPI KIR2DL1 AKT2 CCL18 MTHFS NR4A3 RAG2 LIF RALBP1 SOBP PVR VWF ALG6 PKP3 CPM LDHA HYAL3 CIT CYP1B1 GIPC3 NRP2 CLU F11 CD6 NOTCH1 PNMT SHF CRP IL4R OTC CD55 IL1B THBS1 FAS ERCC6 CD151 IL1RN PAX3 PDE4B SCN1A IL6 CCL19 UPRT DNMT3B GOLPH3 KLRG1 FOSL1 DAB2 PTP4A3 WIZ CA1 MAG ABL2 HFE PTPRD SIPA1 RGS12 ACE2 PPARG SOD1 VDAC1 PDSS2 DHFR ILK SCN2A S100A2 PDE3A MR1 ROR2 TERF2 ARL11 SENP5 HOXC9 CDKN1C CCL28 LRG1 CSNK1A1 RAG1 EXOC3 VAV1 SGK1 STAR AMN E2F4 EIF3A BICRA PRSS3 GHR RING1 AKT3 LOX SUZ12 IDI1 ETV5 PER2 CD244 CR2 BMI1 ZIC2 IFNG PRDM14 NUAK1 HDAC1 CCR3 SPRY2 LRAT ROCK2 ADIPOQ CA4 CRY1 TYK2 FGF1 GSTZ1 CXCL10 ARHGEF17 APRT IRF3 BMP1 PYY MIA MCM7 GML AIM2 GRIN2A CCN1 FGF9 PTGR2 WRNIP1 MBD3 LTA PFKFB4 SPRR3 RB1 TNFSF15 SGPL1 CD33 UVRAG KAT2B CAV2 S100A1 FEZ1 CUL1 EPS8 ENO1 NKD2 P4HB PATE1 CPD GPAT3 HOXB13 ACKR1 ACY1 KDM4B MAPK10 SMO BTRC MPST MYC BMF CCK XCR1 CLC MALT1 HLA-C RAD18 DR1 E2F1 ADH4 DST FBLN1 DIAPH1 FEN1 CYP2C19 STIM1 SELENOP FLT3 LCAT ZIC4 IFNB1 ADM MECP2 CD37 PNKP MDC1 RNASET2 COMP STK17A GDNF PPL LIMK1 SLC2A13 INHBA PDK3 COL11A1 EDNRA GALNT4 CFP BUB1 HARS1 STAT4 ALDH1A1 NCK2 GADD45A NF1 TFDP1 AQP1 SFTPB ITGB3 ERCC5 EFS PIGF SLC29A1 AQP7 IMP3 IFITM3 SULF2 CXCL5 HDAC6 KIF7 GLRA1 DBF4 NPL ING2 NPFF PRKDC ARC RAB32 LZTS1 CD160 TNFRSF4 CDK9 SP110 RNF26 FGF6 HLA-DRA ZNF146 COX17 FOS NAT2 CD38 GNAS TYRP1 FMO2 GRP OSTC CEACAM6 LBP RHOA MAP3K8 PLK1 HAS3 CD28 CHL1 TCF21 CD80 HDAC2 PRMT5 ZBP1 INSM1 CEACAM3 NANS IAPP TRPM1 OLIG2 RRM1 S100A13 VAMP3 RGS14 INSL3 SLFN5 TRAF6 COMMD1 PAX4 EVI2B ZFYVE21 LSR ATP7A PER1 GAL TNFRSF10C AEBP1 MST1 RELN TNN RLF FUT1 TRPM2 TIMP2 CD36 FOXO1 S100A6 CTTN BRCA1 WNT3A TFPI HLF BCL6 VPS33A CA2 FHIT FLG L1CAM ATIC CTH OAT NRF1 PAX9 TXNIP TM9SF4 JAK1 NAPA CIITA GMPS LEF1 ALDH3A1 CCL3 CDKN2C CDK4 GEM RUNX3 CYB5D1 FASN DUSP1 MTA2 TRAF2 STAT3 PDGFRA CCL2 PDC DLEC1 DES IRS2 BCR EGLN3 IGFBP2 CYP2D6 SSX7 NPTX2 MSN NPB EPHA3 PARG TRPS1 ALPL CCR2 NPPB CYP3A4 TFEB BGN LY6K MPO APOA4 BLVRA UGT2B7 NPY APC CEL IDH1 LGALS3BP NCOA3 SIRT1 TFAP2C HOXA9 TNC CXCL16 VCAN DMP1 DMC1 PLAA GAS7 CCL1 NTS UBE3A CYP3A5 TFRC HMGA2 GALNT14 MYO18B TFR2 RAB37 RET CYP27B1 CXCL1 LEP CCL5 CHRNA5 MLC1 FAAH ALPI TOP2A GLG1 ACHE PAK1 HLA-DQB1 SYK AVP RIGI AIP VASP LSP1 PHLDA1 ADAMTS1 RAD51 C6 TEK BCL2L1 SDC3 TP73 UGT2B17 LMO2 TPR MYCL VIT CHM CGN ACADVL VKORC1 ANGPTL3 CP SPR ING1 HPS3 GSTM3 DRD3 USO1 DHH ZIC1 ABI1 MUTYH GDF15 CIB1 GLO1 SIRT2 HBE1 ABCD1 PXN CCL4 SCT GNRH1 CPZ AQP3 KIR2DL2 NUAK2 C5 APP EMD EPX PTCH1 NTRK2 TEF NOS1 INPP4B ID1 CCR6 GALT MCM4 UHRF1 IL5 MNS1 CDKN1A TTR OCA2 STX7 PPP2R1A CASP4 CCS SSX3 KIR3DL1 LILRB1 F2 FANCL SENP1 MAML1 LDLR CST3 PPM1D SOD2 MTUS1 SPARCL1 FUS S100A10 EQTN SLC2A1 MMP9 GRK5 SULT1E1 HPS4 CRYAB MPI FHL2 FMO3 LIG3 ARHGAP45 ALG5 E2F3 ITK IGFBP3 BCL2L2 FABP7 POLQ CCL21 HOXA10 NMU TTK HLA-A DDB2 KRT18 GIPC1 SOX2 FANCA IL4I1 GNB3 IFI16 TP63 DNAJB6 COX10 TIE1 CAPN3 DBH MAP2 XAF1 TTL CD74 WNT5A NDRG1 TCF4 GREM1 BRDT RPE65 FES RNASEL PEX14 ICOS BLOC1S4 LBR RMI1 SART3 HPR LATS2 FHOD1 TDP1 GIP KRAS GRN SNAI2 BRSK1 FGF8 ABCC10 RASEF KMT2C MDM2 WAS TGFA AGR2 SSTR3 FLT4 ATF4 NFKB1 CD4 PSD NR4A2 VEGFC FRS2 TAP2 SRY XRCC2 MOS PARP1 GFAP ERCC1 ADAM7 LDHB ENG TMEFF2 GRIA3 STX17 ZEB2 PTK2 AGT SMYD3 ATM CST6 CDH2 VCP TSHR ERC2 NOS2 MBP CSF1R ADAM10 DHCR24 BET1 RAN ZEB1 HECA TSN TOP1 LPP XPA TRPV1 MFN1 FCRLA OSM CSTA PTPN11 CD19 VIP ITGA3 HIPK2 CD69 AXIN1 STAT6 SLITRK2 CTSB NMB CPO ING3 ADAM12 SEZ6L MYB EFEMP1 CYP2E1 SSB CXCL2 MARCKS LCT SPARC SMC3 FGF2 SNAI1 FOXA1 C1QB SSR2 BMP2 ARG2 BRMS1 PLA2G2A TK1 BCAR3 CCL27 KIR2DL3 OLIG1 ANXA1 CCR4 B2M GCK PLD1 GC HLA-E IRF7 MST1R EDA BAK1 WNK1 GFRA2 EGR3 YAP1 PGK1 KDR TACSTD2 DCN DKK1 TWIST1 IL4 NEDD9 IRF1 ATR PGF TYMS GFRA1 MBD1 CD14 HIF1A GSTT1 MAGED1 AXIN2 MTAP OMP SSTR1 CYP1A2 MYH9 BAG6 PTGER2 ERF EPOR INS NRL CX3CR1 TGFBR3 EBP TF PALM YARS1 RNF11 TOP2B PSAP CD82 KRT16 CASP9 MX2 CAMP HBM IL18 TRPC1 APOA2 CYP11A1 GPNMB MT1E MEN1 SPANXC TRH HDAC3 MMP1 UGDH TPPP NCAM1 MSH2 TJP1 E2F5 HDAC10 STIP1 MUC7 CYBB NME1 SRC SLC7A5 OXT TGM2 MT3 SEMA3B LRP1 IK EEA1 MZF1 MTHFR ZBTB10 LMO7 WT1 CDR2 LCN1 BDNF CDKL5 KEAP1 APOA1 KLF4 TNFRSF9 FBP1 KL CD27 GAA TFE3 MSX2 ADAMTS15 KDM3A BCCIP PI3 TRAF3 SOX10 PAM LTB TBC1D7 SLA TPM3 ZBTB34 ME2 TESK1 IGF1R NLRC4 SRP14 IL7R FLNB LPAR6 RPS6KB1 CRH GSDMC NQO2 ABCB6 MCAM CYP2C9 PALB2 MAL2 MT1G G6PD DAP MEIS1 IL1A ABCC1 ESAM XRCC1 ADA PTN SUMO1 CSK MAP4 NAB2 KIR2DL4 PPP2R1B ASCL1 AREG AMT NR4A1 CD53 MUC16 CDKN2A CCN2 PTER CD72 VEGFA FOXM1 LPO SPN AQP5 CLSPN MC4R STMN1 FMO1 TLR9 POT1 SOS1 C3 LAMP1 GRPR STS HEYL VDR BNIP3L MAGEA1 AFP IL10 MC1R PLXND1 CDK2 TYRO3 PCNA SLC23A1 MYO7A IL12RB2 SOX1 NLRP3 BAG3 ARG1 GNG10 NTRK1 FOXC2 CD200 GAS1 BHLHE40 RHOB GALR2 FSHB NQO1 MUC5B G0S2 GP5 NF2 MOCS1 CDK7 LAMB2 NFIB NHS VCAM1 EPHX1 PDGFB NRK PDCD4 FPGS CYP1A1 CCNY CDK6 ABCC3 REN NRP1 COMT KIF27 DSPP ALDH3B1 TSG101 ETS1 BAX VHL FBN2 AOX1 MMUT IL15 FLT1 IDS SPRY4 POLH XRCC3 IHH PAX7 RRM2 LPA LHX1 SOX6 TMPRSS2 SPHK1 HBP1 SAP30 IFNAR1 ADK CDH16 STAT1 RAF1 TRPC6 FBLN5 MMP3 TMPO FGFR2 MNDA HS3ST2 RASSF1 TFF1 PRX BCL2A1 HNRNPK DAPK1 RBL1 MGRN1 COL1A1 HTT DMBT1 CCR7 ABCA1 F3 EREG FBXO11 GCM2 SLC23A2 ECD SSX5 TPI1 ABI2 TPCN2 PDE5A BBS1 TGFBI AMH UBC CSPG4 GPC1 ZNF217 CD81 CXCR4 NBN HTR1B MTR ADGRA2 RUNX2 SLC24A4 IFNAR2 PRPS2 AIRE ANGPT2 MGMT BIRC5 BARD1 MAN2C1 KY SMAD7 GPAA1 GPT EDN1 SCP2 POSTN PDE11A DUSP26 TTLL12 PPIE IGF2 GH1 RPL8 ALK PIAS3 CDC25B BTN1A1 RGS7 HNMT UNC5C CD46 PAK2 GPR174 FANCD2 POLR2A S100A11 CTNNB1 FGF10 SYNM CXCR6 SI FADD ROBO1 GRIA1 PDK4 C9 CD22 PSCA H2AX GBA1 ANKH CPA4 KLK10 FANCI CIC ITCH DENND2D ZFR FGFR1 HSPA8 DBN1 BCAS3 REST FGFR3 GPR4 SAFB2 GAK FOXD3 SOSTDC1 SSTR5 GRB2 USP13 DNMT3L PCDH20 TRADD CRK MUC1 LAT NUCLEOLIN SAG TAL1 PC PDGFC RYR1 TRIB2 F8 KIR2DS4 ESR2 EGR2 CTHRC1 MDH2 TLR4 DAB2IP CASP1 SDHB GPX1 DBI CYLD TBXT GHRH DDB1 FANCC SRR RPE CEBPG EWSR1 THY1 PAX8 ETV1 CETP MTG1 TGFBR1 BLK EPHB6 IGFBP7 PTGS2 KCNMA1 ANGPTL1 IRS1 TLR1 JAK2 DRD2 SIN3A PITPNA TIMP3 HIPK1 TUSC1 XDH GPX3 SOX4 RB1CC1 CFL1 ADCY10 MTA3 NES IL21 TNF CYBA HRAS HDGF FMR1 GCLC GSDME FAP TAT CAD CDX2 APOC3 ISG15 PTOV1 MELK HAND1 ATP7B IFIH1 DSE MNT TLR3 UBE2C ATF6 ABCC2 ABCE1 CCL25 IL7 DNMT3A SNRPN ATF2 CA7 FRMD3 ADAMTS18 DTNB APOE EPHA4 E2F2 CD209 PLAU FDFT1 CAV1 MME DAO ANGPTL7 EIF5A2 DRAM1 ANGPT1 HBB NSF TCAP PHB1 EPHA2 SP2 PGR CBS RECK NNT CCNE2 TUBB3 UCN MPP3 ARTN BMP4 CPE DSP MCL1 BPI BRIP1 TLE1 MCHR1 SHE ANXA2 SLC5A3 TEC ERBB4 TSPAN8 GSTP1 NDRG2 BTG3 RBP3 APEX1 PBX2 CDC25A SOX21 FASLG RDH10 IMPDH2 USF1 CPSF3 DCK KISS1R HAS1 NKX2-1 BCAR1 SDS TLR5 CCL17 RAD50 TGFBR2 CACNA2D2 A1CF BTC EPHB2 TLR2 SSTR4 MAL NOX4 AKR1C4 CDC26 MAOA HPSE RREB1 CDK5 RHEB GLI1 CA9 UNG TRPM4 KIT RLN2 POMP CA14 NEFL LPL HRG CA3 ITGA11 MLANA NPC1 DMPK CCL24 TIMP1 SULT1B1 TOP1MT SERPINB5 MASP1 SHB MUC6 KDM6B COPG1 SDHC ATG5 CLOCK SDHD NUMB RAB5A CXCL14 CDK8 CEACAM1 ACE SRD5A2 HMGB1 NSMF SLC40A1 DCT BMP6 RILP MAF ECHS1 EFNB3 TRAF5 SKP2 CD68 MTRR SERP1 SMYD1 PAH EXOC2 CBX7 ERC1 TFF2 DDR1 SLN OSMR STAT2 WFDC1 FN1 GCA NFYC S100A4 FOXO4 SOX5 SULT2A1 MCC SLA2 GNRHR TACC3 CAND1 TAF15 TEP1 GIPC2 SOCS3 GPI ST14 SMS NFU1 HPS1 BID DNMT1 RNF5 CCNE1 NMBR IL3 NIBAN2 RELA MXI1 F5 POR FGF4 WWOX MAD1L1 KIR2DS2 DACT1 CARM1 CACNA1G GCLM MVP BTN2A1 NEB RAB38 MTA1 SLCO1B1 CFLAR CKS1B ZP3 UCP2 PGD LYN CSNK2A1 MVD RAB14 HOXD3 FTL ERCC2 TBX3 ERBB2 SFRP1 GLA AXL DKK4 AKR1D1 IGF1 NFKBIA AR AANAT JAK3 PPP1R13B HPN PDK2 ANLN MB MMP19 KMT2A RIF1 LEPR TCF7L2 IL2 HLA-G MIA3 ARF1 CSE1L BUB1B CA12 TTC4 CD34 SLC6A18 SFTPC TERT HDAC4 SHBG CDC6 GFI1 ADGRG1 HGF IVD TRRAP KCNN3 STC1 PIF1 CASP10 CDC7 PMEL FHL1 HLA-DPB1 KISS1 LTF CLPTM1L NRAS SEMA3A CDK5R1 COL2A1 MC2R ABR BMP7 PITX1 LRP6 TSC2 FOXO3 CDKN1B XPC SART1 TAP1 XRCC4 LAMB3 PRLR PRKAR1A TSEN2 CD86 GAPDH GK PHF20 TRIO PMS2 FANCG MIF BNC1 MERTK CASP3 HGD GRK6 SPOCK1 RARB LGALS7 PERP ABCC5 SMURF2 NOTCH2 HP UGT1A8 AMFR TNFSF10 HTRA2 ALB MMP2 EYA3 MMACHC NAT1 DHODH CTNND1 MFRP MSC MSH5 SRI IFNW1 HPD TRPV6 KIR2DS1 CXCL13 PAG1 MUC4 NNMT GSR PLG TRIP13 MRC2 COL18A1 EZH2 RP2 CD47 SSX2 CLN3 DKK3 TXNL4B HAP1 AFM SDC4 ACVR1 DCC CTCF ANXA10 CA8 WRN ZAR1 CCR10 MIB1 SHD SOCS1 HERC2 BTLA PAX5 CDA PLA2G6 NOG AQP4 PTK7 YY1 BAD TXN MMP8 SUMO2 CDKN2B BLM S100A3 IFI27 AMACR RGL4 ALDH7A1 SKI ILF3 LRRK2 NASP E4F1 LGALS3 SEC23IP SP1 EDNRB GRM1 CTLA4 DUSP6 MBD4 CXCL9 C7 AZGP1 PER3 LDOC1 TBK1 ADAM28 TLE2 RPA2 FPR2 PRMT1 MAK FEV CGA GALR1 RAB27A HR CD48 BMPR1A IGF2R MYL9 HLA-B MTOR ARHGAP22 HDC ATF1 RAD52 UCHL1 NOD2 SETDB1 GART AURKA TPO EMB TNFSF14 OPA1 NTRK3 ASL LAMC2 VIM PYGM CD70 CX3CL1 TKTL1 CCR8 PLP2 NODAL NOS3 ADAM17 ALCAM IRF9 PGM1 FOXC1 RARA ACKR3 XRCC5 CEACAM5 TLR7 CFI KLHL27 EGF CDC25C LTK SLC45A2 FH TSPAN13 ERBB3 COPA SPP1 GCG TLE5 SEMA3F HGS PAX2 SRF ABCA3 CD2 SRP9 CASP5 OPRM1 DDC MLH1 MUS81 PRKD3 SSTR2 MPG EPCAM TST LRP5 GAB2 SOX3 F7 CCN5 FOXL1 CD40 VDAC2 HSPA2 EBAG9 MMD SLC6A3 ACR SNRK KLF2 F9 SEL1L MITF MYOD1 TSC1 DAAM2 FBXL14 HNRNPA2B1 PIR OGG1 PTPRK CHFR CCL20 BLID SEZ6L2 SRM CS GPR18 POU5F1 ABCB7 PGC MIA2 F12 ESD AGA S100B HYAL1 LSS CD163 STAT5A PLEK2 LPXN CXCL12 BMP10 SMAD3 IGFBP6 PRL TH PRDX2
Column: pone.0080503.s005.txt--GeneSymbol
Caption: miRNA – cancer term co-occurrence generated from tasks 1c and 2c are available as **tables S4**  Gene-Cancer Co-occurrences in the literature. A four column tabular representation with genes, cancer terms, number of publications and the PubMed ID’s of articles containing both the gene and cancer terms.(TXT)  Click here for additional data file

Paper: PMC3846626
